Paper: PMC12538952 (part 6 of 6)
Gene lists read by software from the paper's tables and supplementary files (Rummagene). Names were converted to human gene symbols, whatever the organism studied; row order is not kept.

Column: 12864_2025_12133_MOESM10_ESM.xlsx-Supplementary_table_4_J-Unnamed_24
Genes (816): AASDH, ABCA10, ABCA12, ABCB5, ABCC1, ABCC3, ABCC9, ABI1, ABLIM1, ACAP2, ACSBG1, ACSL5, ACTR8, ADAD1, ADAM12, ADAMTS12, ADAMTS14, ADAMTS16, ADAMTS3, ADAMTS7, ADCK1, ADCY2, ADCY5, ADCY8, ADGRB3, ADGRD1, ADGRG6, ADGRL4, ADGRV1, ADK, AFAP1, AGPS, AGTR1, AGXT2, AHNAK, AIRIM, AK5, AK7, AK8, AKAP13, AKAP6, ALCAM, ALG14, ALPK1, ALX4, AMPD1, AMTN, ANK3, ANKEF1, ANKRD44, ANKRD55, ANKRD66, ANO10, AP1AR, APBB1IP, APOLD1, ARB2A, ARFGEF1, ARFGEF2, ARHGAP20, ARHGAP21, ARHGAP24, ARHGAP42, ARMC3, ARSB, ASAP1, ASB10, ASTE1, ATG7, ATP13A4, ATP13A5, ATP1B1, ATP6V1C2, ATXN2, ATXN7, B4GALNT3, B4GALT6, BBS12, BCAT1, BCO1, BEND6, BEND7, BFSP2, BMERB1, BPNT1, BRDT, BSDC1, BUB3, C10orf90, C1GALT1, C1orf105, C2CD3, C3orf70, CA10, CA8, CACNA1D, CACNA2D3, CACNB2, CARD6, CCDC148, CCDC158, CCDC175, CCDC186, CCDC83, CCL28, CCNA1, CCNY, CCSER1, CD83, CD86, CD96, CDCA7L, CDCA8, CDH13, CDH18, CDH26, CDH6, CDH9, CDK5RAP1, CDK6, CDKL1, CDS2, CELF2, CEP112, CEP250, CEP85L, CERS3, CERS6, CFAP90, CGNL1, CHCHD3, CHL1, CHMP4B, CHMP4C, CHN1, CHN2, CHST10, CKMT2, CLEC16A, CLN8, CLVS2, CNBD1, CNIH3, CNNM2, CNTN1, CNTN4, CNTN5, COBLL1, COL11A1, COL1A2, COL24A1, COL4A4, COL8A1, CPA6, CPEB3, CPNE8, CPPED1, CREB3L2, CREG2, CSKMT, CSMD1, CSMD3, CSNK1G1, CSPP1, CTIF, CTNNBL1, CUBN, CUL3, CWC25, CYB5R4, CYFIP2, CYS1, CYYR1, DAAM1, DAB2IP, DACH1, DAW1, DBX2, DCAF1, DCAF13, DCAF17, DCC, DCLK1, DCLRE1A, DDX4, DENR, DERA, DGKB, DIS3L2, DLC1, DLD, DLG2, DLGAP1, DNAI7, DNAJA4, DNAJC13, DNER, DNM3, DOCK4, DOCK5, DOCK8, DOK6, DPF3, DPP10, DPT, DPYD, DPYSL5, DRD3, DSC2, DSC3, DUSP11, DYM, DYNC1H1, DZIP3, E2F7, EDN3, EEF1AKMT1, EFL1, EFNB2, EHD4, ELMOD1, ELP4, ELP6, EMB, EMILIN2, EML1, EML5, ENAH, ENDOD1, ENGASE, EP300, EPB41, EPB41L4A, EPC1, EPHA1, EPHA3, EPHA7, EPM2A, EPS8, EPSTI1, ESCO1, ETV6, EYA1, EYA2, F11R, FAM162A, FAM178B, FAM217B, FAM240A, FAM3D, FAR2, FARP1, FARSB, FASTKD1, FBN1, FBXL2, FCGR1A, FER, FERMT1, FGF2, FGFR2, FHIP1A, FILIP1, FILIP1L, FLNB, FMN2, FMNL2, FN1, FNDC1, FOCAD, FOXN3, FRMD3, FRMD4A, FRRS1, FSTL4, FUT8, G2E3, GABRG3, GABRP, GALNT7, GALNT9, GALNTL5, GAP43, GAS2, GASK1A, GASK1B, GBE1, GCC2, GCNT1, GDA, GDAP1, GHRHR, GIPC2, GLI3, GLRA3, GLT1D1, GNA13, GNAL, GNAQ, GNB4, GOLGA5, GOLT1A, GOT1, GPC5, GPD2, GPHN, GPNMB, GPR139, GPR161, GREB1L, GRID2, GRIN2B, GSAP, GTF2A1L, GUCY2C, GULP1, GYS2, HBE1, HCN1, HDAC9, HDDC3, HECW2, HERC5, HESX1, HEXD, HEY2, HIPK2, HNF1B, HOMER1, HOOK1, HORMAD2, HPGDS, HPSE, HPSE2, HS3ST5, HSD11B1, HSF5, HSP90AB1, HTR7, HYDIN, IBSP, ICE2, IDH2, IFT80, IFT88, IGSF11, IGSF3, IKZF2, IL17D, INPP5B, INSYN2B, IPO11, IQCF5, IRAG2, ISM1, ISY1, ITGA6, ITGA8, ITGA9, ITGB3, ITGBL1, ITIH5, ITPR1, ITPR2, ITPRID1, JADE2, JAM2, JCAD, JMY, KANK1, KAT8, KBTBD8, KCNA6, KCNE3, KCNH7, KCNIP1, KCNJ1, KCNQ1, KCNU1, KCTD3, KHDRBS2, KIAA0232, KIAA1217, KIAA1549L, KIF11, KIZ, KLC1, KLF11, KLF12, KLHL1, KLHL42, KRR1, KRT72, KRT73, LAMB1, LCP1, LCT, LIMCH1, LIN28B, LIPG, LMBRD1, LMTK2, LNX1, LONRF2, LPGAT1, LPIN2, LPP, LRBA, LRCH1, LRFN5, LRRC31, LRRC7, LRRC9, LRRIQ1, LRRIQ4, LSAMP, LSG1, LTBP1, MAGI2, MAL2, MALRD1, MALT1, MAMDC2, MAN1A1, MAN1C1, MAP3K19, MAP4K5, MAPK10, MAPT, MARCHF10, MAST4, MCF2L2, MCOLN2, MDGA2, MED12L, MED27, MED28, METTL15, MGAT4C, MICU2, MIER3, MMRN1, MNAT1, MOB3B, MORC1, MOS, MPPED2, MRAP2, MREG, MRPL3, MRPL48, MRPS28, MRTFB, MTARC1, MTCL3, MTHFD1, MTSS1, MTUS1, MTX2, MYDGF, MYEF2, MYH15, MYL4, MYLK, MYO16, MYO1H, MYO3A, MYO3B, MYO5A, MYO5B, MYO7A, MYO7B, MYOF, MYOM1, MYOM3, NAA20, NALCN, NALF1, NCALD, NCAM2, NCOA2, NDST4, NEBL, NEK11, NELL1, NELL2, NEURL1, NEURL3, NFKB1, NID2, NINL, NIPAL2, NIPBL, NLGN1, NLN, NME7, NMNAT2, NMRK1, NMT1, NMT2, NOL10, NOL4, NOX5, NPAS2, NRAP, NRDE2, NSG2, NSUN6, NT5E, NTRK3, NTS, NUP107, NUP133, NUP93, NUP98, OCSTAMP, OLFM2, OPALIN, OR51B4, OR51I1, OR51I2, OR5J2, OR8K1, OTOL1, OTULIN, PAAF1, PAG1, PARD3, PARD3B, PARN, PARP11, PATJ, PAX7, PBX4, PCCA, PCDH15, PCDH17, PCOLCE2, PCSK5, PCSK6, PDE10A, PDIA5, PDIA6, PEAK1, PECR, PGM2L1, PHACTR1, PHACTR3, PHC2, PIK3AP1, PIP4K2A, PITPNB, PITPNC1, PITPNM3, PJA2, PKD1L3, PKHD1, PKM, PKNOX1, PKP2, PKP4, PLA2G12B, PLB1, PLBD1, PLCH1, PLEKHA5, PLPPR4, PMS2, PON1, PPA2, PPARGC1B, PPCDC, PPP1R3C, PPP2R3A, PPP2R5C, PPP3CA, PPP4R1, PRELID3A, PRICKLE2, PRKAG2, PRKCH, PRKG1, PRMT2IP, PRPF18, PSD3, PSEN2, PSMD1, PSMF1, PTCD2, PTCHD4, PTK2B, PTPN12, PTPRM, PTPRQ, PTPRR, PXK, QTMAN, RAB11FIP4, RAB30, RAB31, RAB3C, RAB3GAP1, RAB6A, RALA, RALBP1, RAP1GAP, RASEF, RASGRF2, RASSF8, RB1CC1, RBM48, RBMS1, RCOR1, RCSD1, RDX, RELCH, RELN, RGS18, RGS8, RIC1, RIF1, RIMBP2, RIMS1, RIN2, RNF180, RNF216, RNF43, ROBO2, ROR1, ROS1, RPP14, RPS3, RSPH4A, RSPO2, RSU1, RTCA, RTTN, RUNDC3B, RYR3, SAMD4A, SAMD5, SAMHD1, SCAPER, SCLT1, SDAD1, SEC22A, SEC24A, SEL1L2, SEMA5A, SERGEF, SERINC1, SETBP1, SETX, SFXN5, SGCD, SGCG, SGMS1, SH2D7, SH3BGR, SH3D19, SH3PXD2A, SH3PXD2B, SH3RF1, SH3RF3, SHANK2, SHC3, SHC4, SHQ1, SHROOM3, SIPA1L1, SLC16A9, SLC25A13, SLC28A2, SLC2A13, SLC2A2, SLC35F1, SLC39A11, SLC41A2, SLC49A4, SLC4A4, SLC6A20, SLC9C2, SLCO1A2, SLCO1C1, SMCHD1, SMG8, SMIM7, SMOC1, SND1, SNRPD1, SNTG1, SNX29, SOAT1, SORCS1, SORCS3, SPAG17, SPHKAP, SPON1, SPPL2C, SPTB, SPTLC1, SPTLC2, SPTLC3, SRD5A1, SRPK2, ST18, STAT5A, STAU2, STK38L, STK39, STRAP, STX8, STXBP5L, STXBP6, SUCLG2, SUSD6, SV2B, SYNPR, SYT1, SYT14, TACC2, TAF1B, TAF4, TAPT1, TAS2R41, TAS2R60, TBC1D8, TBL1XR1, TCF7L1, TDRD9, TEAD1, TECPR2, TEKT5, TFB1M, TGM2, THADA, THSD7B, TIGD6, TLE1, TLK2, TMCO2, TMEM174, TMEM186, TMEM231, TMEM266, TMEM38A, TMEM51, TMPRSS2, TMPRSS3, TMTC2, TMTC4, TNC, TNFRSF21, TNRC6B, TNS3, TOX2, TOX3, TP63, TPD52, TPST1, TRARG1, TRHR, TRPA1, TRPC4AP, TRPC6, TRPM6, TRPV5, TRRAP, TSPYL1, TTC23, TTC3, TTC7B, TXNDC11, TXNDC15, TXNDC16, UBAP1L, UBE3D, UBP1, UBQLN3, UGGT1, UNC5C, USP28, USP43, USP46, USP48, USP6NL, VAMP3, VAPA, VGLL2, VGLL4, VMP1, VPS13C, VPS50, VRK1, WDR45B, WDR49, WLS, WNT9B, WWTR1, XPO4, XXYLT1, YIPF2, ZBBX, ZBTB7C, ZC3H7A, ZCCHC4, ZFAT, ZKSCAN7, ZNF132, ZNF175, ZNF341, ZNF438, ZNF536, ZNF609, ZNF614, ZNF704

Column: 12864_2025_12133_MOESM10_ESM.xlsx-Supplementary_table_4_K-Unnamed_5
Genes (96): ACIN1, ADAMTS6, ADCK1, AGAP3, ARHGAP32, B3GNT3, B3GNT9, CALHM3, CAMK1D, CCDC80, CDH10, CENPK, CEP250, CGRRF1, CWC27, DIAPH3, DNAH12, DNM3, DNMBP, DOCK3, DUSP22, E2F4, ELMO3, ESR1, EXOC3L1, EXOC6, FAM135A, FBXL8, FBXW11, FGB, FGG, FHOD1, FMO3, GALNT14, GCFC2, GJB6, HMCN1, HSF4, HSPG2, IL22RA2, IL31RA, INO80, KCTD19, KDM1A, KLHL3, KPNA1, LMTK2, LOXL2, LRCOL1, LRRC36, MAPRE2, MATCAP1, MC4R, MGAT5, MPHOSPH10, MRTFB, MTMR6, MYO5C, NFS1, NLN, NOL3, NR3C1, NRG2, PDCD11, PDZD8, PIWIL2, PLS1, PNPT1, PPA2, PPIP5K2, PPP4R3B, PRRX1, PSD3, PSKH1, RELN, RGL1, RIN3, RPF2, RRP12, SBSPON, SLC12A3, SLC18A2, SLC9A5, SNAPC4, SPATA17, SULT4A1, TECPR2, TFDP2, THAP11, TMC1, TMEM174, UBAC2, UQCC1, VPS4A, VWA8, ZNF10

Column: 12864_2025_12133_MOESM10_ESM.xlsx-Supplementary_table_4_K-Unnamed_24
Genes (95): ACIN1, ADAMTS6, ADCK1, AGAP3, ARHGAP32, B3GNT3, B3GNT9, CALHM3, CAMK1D, CCDC80, CDH10, CENPK, CEP250, CGRRF1, CWC27, DIAPH3, DNAH12, DNM3, DNMBP, DOCK3, DUSP22, E2F4, ELMO3, ESR1, EXOC3L1, EXOC6, FAM135A, FBXL8, FBXW11, FGB, FGG, FHOD1, FMO3, GALNT14, GCFC2, GJB6, HMCN1, HSF4, HSPG2, IL22RA2, IL31RA, INO80, KCTD19, KDM1A, KLHL3, KPNA1, LMTK2, LOXL2, LRCOL1, LRRC36, MAPRE2, MATCAP1, MGAT5, MPHOSPH10, MRTFB, MTMR6, MYO5C, NFS1, NLN, NOL3, NR3C1, NRG2, PDCD11, PDZD8, PIWIL2, PLS1, PNPT1, PPA2, PPIP5K2, PPP4R3B, PRRX1, PSD3, PSKH1, RELN, RGL1, RIN3, RPF2, RRP12, SBSPON, SLC12A3, SLC18A2, SLC9A5, SNAPC4, SPATA17, SULT4A1, TECPR2, TFDP2, THAP11, TMC1, TMEM174, UBAC2, UQCC1, VPS4A, VWA8, ZNF10

Column: 12864_2025_12133_MOESM10_ESM.xlsx-Supplementary_table_4_L-Unnamed_5
Genes (48): ADAM32, ARHGAP31, ATP2A3, AURKB, CACNA2D1, CCDC27, CD84, CEP350, DNAH2, EIF4EBP1, GJB2, HKDC1, IL20RA, ITGA5, KDM1A, LARP1B, LATS2, LRRCC1, MICU2, MYH10, NCKAP1L, PALLD, PDZK1, PER3, PFAS, PLD1, PNPT1, POLR2A, PPP4R3B, PREX1, PRKACB, RRM1, RTN4RL1, SGO1, SLC39A10, SOX5, ST7, STIM1, STK3, STOX2, TAOK3, TLL1, UGGT2, WDR35, XPO4, YEATS2, ZNF831, ZZEF1

Column: 12864_2025_12133_MOESM10_ESM.xlsx-Supplementary_table_4_L-Unnamed_24
Genes (47): ADAM32, ARHGAP31, ATP2A3, AURKB, CACNA2D1, CCDC27, CD84, CEP350, DNAH2, GJB2, HKDC1, IL20RA, ITGA5, KDM1A, LARP1B, LATS2, LRRCC1, MICU2, MYH10, NCKAP1L, PALLD, PDZK1, PER3, PFAS, PLD1, PNPT1, POLR2A, PPP4R3B, PREX1, PRKACB, RRM1, RTN4RL1, SGO1, SLC39A10, SOX5, ST7, STIM1, STK3, STOX2, TAOK3, TLL1, UGGT2, WDR35, XPO4, YEATS2, ZNF831, ZZEF1

Column: 12864_2025_12133_MOESM10_ESM.xlsx-Supplementary_table_4_M-Unnamed_5
Genes (766): AATF, ABAT, ABCB10, ABCC1, ABCG5, ABCG8, ABHD6, ABLIM1, ACACA, ACO2, ACSM4, ACSS2, ACTR1A, ADAM12, ADAM2, ADAM23, ADAM32, ADAMTS17, ADAMTS6, ADAMTS9, ADAMTSL3, ADCK1, ADCY2, ADGB, ADGRL2, ADGRV1, ADH7, AFF3, AFG1L, AGK, AGPS, AIRIM, AKT3, ALDH8A1, ALOX5, ALPK2, AMN, ANAPC1, ANGPTL5, ANKMY2, ANKRD10, ANO1, ANO6, ANXA1, AOAH, AOX1, AP3B1, AP3S1, APBA1, APBB2, ARHGAP1, ARHGEF10, ARHGEF38, ARK2N, ARMC2, ARNT2, ASAP2, ASCC3, ASIC2, ATE1, ATG7, ATOH8, ATP10A, ATP10B, ATP2C2, ATP8A2, ATP9A, ATRNL1, AZIN2, B3GNT4, B4GALNT3, BAG6, BANK1, BCL11A, BCL7A, BCL7B, BCO1, BIN1, BMPR1B, BNC2, BNIP1, BRINP3, BSND, BTBD16, C10orf120, C11orf42, C16orf78, C19orf84, C2CD3, C2orf69, C6orf118, C8orf74, C8orf89, CA10, CAB39, CACNA1B, CACNA2D1, CACNA2D3, CALCR, CAMK1G, CAMSAP2, CAMTA1, CAPN5, CARD11, CASP3, CAV1, CAVIN2, CCDC122, CCDC142, CCDC149, CCDC15, CCDC28A, CCDC6, CCDC66, CCSER1, CCSER2, CCT2, CD6, CDADC1, CDH13, CDH20, CDH9, CDK13, CDK18, CDK6, CDKAL1, CDYL, CDYL2, CENPU, CEP112, CEP128, CEP170, CEP290, CEP295, CEP83, CFAP410, CHD5, CHMP4C, CHN1, CIMIP6, CLCN1, CLEC16A, CLIP2, CLIP4, CLN6, CLPB, CLRN3, CLSPN, CLUL1, CNBD1, CNBD2, CNGA3, CNGA4, CNIH3, CNTN5, CNTNAP4, COBL, COG5, COL10A1, COL17A1, COLGALT2, COMMD1, COPS7A, COTL1, COX10, CPB2, CPNE5, CPO, CRACDL, CRB1, CREB3L2, CREB5, CRPPA, CRY2, CSMD1, CSMD3, CTNNA3, CUBN, CYB5R5, CYFIP1, CYFIP2, DACH1, DCAF6, DCAF7, DCC, DCPH1, DDX19B, DENND11, DENND1A, DENND1B, DENND2A, DENND5B, DGKB, DHX32, DKK3, DKKL1, DLC1, DLG5, DLGAP2, DMRT1, DNAH1, DNAH14, DNAH9, DNMBP, DNTT, DOC2B, DOCK1, DOCK10, DOCK3, DOHH, DOK5, DPF3, DPP10, DPYSL2, DRC8, DTNA, DUSP22, DYNC2LI1, EBF2, EFL1, EHBP1, EHMT1, ELP4, EMCN, EML5, ENAH, ENDOV, ENOPH1, EPHA7, EPHB1, EPHB2, EPS15, EPS15L1, EPYC, ERAP2, ERC2, ERCC5, ESR1, ESR2, ETNPPL, ETS1, ETV6, EXOC2, EXOC3, EZR, F12, FAM107A, FAM135A, FAM13A, FAM184A, FAM20A, FAM219A, FANCC, FARSB, FBLN5, FBXL17, FBXL4, FBXW11, FBXW4, FER, FERMT1, FHIP1B, FIG4, FILIP1, FILIP1L, FKBP1B, FKBP7, FNBP1L, FNIP2, FNTB, FOXN3, FRMD3, FRMD5, FTCDNL1, FUBP3, FYN, GABBR2, GALNT1, GALNT13, GALNT5, GALNT9, GANC, GCC2, GCN1, GHR, GINM1, GLG1, GLI1, GMDS, GNAO1, GNG4, GOLGA3, GOLT1A, GPAT4, GPR156, GPR161, GPR176, GRAMD1A, GRAMD1C, GRB10, GRIA2, GRID2, GRIK4, GRK6, GRM1, GTPBP10, HADHB, HAO1, HBP1, HDDC3, HDGFL3, HEATR4, HECW1, HERPUD1, HOMER1, HOXC4, HSBP1, HSD17B3, HSPG2, HUNK, HYCC2, ICA1, ICOS, IER5, IFI6, IFNGR1, IFT122, IFT74, IGF1R, IGSF3, IL22RA2, IL5RA, ILKAP, INPP4A, INPP4B, INPP5D, IPMK, IQSEC3, ITFG1, ITGA9, ITGB3, ITGBL1, ITPR1, JAZF1, KANK1, KCNH1, KCNK1, KCNK12, KCNMA1, KCNN3, KDM1A, KDM4C, KIAA0319L, KIAA0513, KIAA0825, KIAA1217, KIF14, KIF17, KITLG, KLHL2, KLHL20, KLHL36, KPNB1, L2HGDH, LAMA5, LAMP5, LASP1, LCT, LDLRAD4, LEF1, LEMD2, LGR4, LGR5, LHX9, LIN54, LIN7A, LIPC, LMBR1, LONP2, LOXL2, LPAR3, LPP, LRP1B, LRP8, LRRC20, LRRC36, LRRC43, LRRC7, LRRC72, LRRCC1, LSG1, LTBP2, LUZP1, LYST, LZTFL1, MALRD1, MAMDC2, MAN1A1, MANBA, MAP2K4, MAP2K5, MAP3K5, MAP3K9, MARCHF10, MARK2, MASP1, MBNL2, MCM6, MCM9, MCPH1, MCUR1, MDGA2, MEAK7, MED10, MED12L, MEGF11, MEI4, MGAT5, MGMT, MIMS1, MIPEP, MKLN1, MLF2, MLH1, MMS22L, MOCS1, MOSMO, MRPL42, MRPL48, MRPS25, MRTFB, MSI2, MTA3, MTMR14, MTRES1, MYH15, MYL10, MYLK, MYO10, MYO1D, MYO5B, MYOF, MYSM1, NAA16, NAXD, NBAS, NCAN, NCKAP5, NCOR1, NDE1, NDRG1, NEB, NEBL, NECAB2, NEK7, NFE2L2, NFKB1, NME7, NOL4, NPLOC4, NR2C2, NRDC, NRG4, NRP1, NSG1, NT5DC1, NTF3, NTN1, NTRK3, NWD2, NXPE4, OBI1, ODAD4, ORC5, OSBPL8, OTOGL, OTOL1, OTUD7A, OXNAD1, OXTR, P2RX7, PABPC1L, PACS1, PAFAH1B1, PAFAH1B2, PAK5, PAPSS1, PARD3, PARD3B, PARVB, PCBP3, PCDH15, PCLO, PCNX1, PDE11A, PDE8B, PDLIM5, PDXDC1, PEBP4, PECR, PEF1, PER3, PES1, PGBD5, PGR, PHACTR1, PHLPP1, PIBF1, PIGF, PIGN, PIK3AP1, PKD1L2, PKD1L3, PKIA, PLCB4, PLCG2, PLD1, PLD5, PLEKHA3, PLEKHA7, PLEKHM3, PLLP, PLOD2, PLXDC1, PMS1, PNPLA7, POLQ, POLR1A, POLR3B, PON1, POPDC3, POU1F1, POU2F1, PPARG, PPM1B, PPP1R13B, PPP2R2B, PPP2R2C, PPP3CA, PPP4R3A, PPP4R4, PRDM11, PRDM16, PRKCH, PRKRA, PRMT3, PRNP, PSMC1, PSTPIP1, PTGER3, PTK2B, PTPRN2, PTPRQ, PUS10, PXYLP1, QKI, R3HCC1, R3HDM1, RAB26, RAB3B, RABGAP1L, RAG1, RAI14, RALGAPA2, RAPH1, RARS1, RASSF2, RBM45, RCN3, RELCH, RET, RFT1, RFX2, RFX4, RGS10, RGS6, RGS7BP, RHOT1, RIBC2, RIGI, RIMBP2, RMP64, RNF213, RPLP0, RPS6KA2, RRM1, RTRAF, RUNDC3B, RYR1, SAMM50, SAMTOR, SBF2, SCAF8, SCFD2, SCN11A, SDCCAG8, SEC14L1, SEC24B, SEC24C, SEC31A, SEL1L3, SEMA3A, SEMA3E, SEMA6B, SEPTIN2, SERPINA10, SERPINA6, SERPINB7, SERPINE2, SETBP1, SF3B6, SFXN5, SGSM3, SH2B1, SH3GL3, SH3RF1, SHANK2, SHBG, SHC4, SHISAL1, SHISAL2A, SHLD1, SIDT1, SIK3, SIL1, SIMC1, SIPA1L1, SKIC3, SLAMF9, SLC16A7, SLC17A1, SLC18A2, SLC1A7, SLC22A2, SLC22A23, SLC22A3, SLC24A2, SLC25A13, SLC25A37, SLC35F2, SLC35F3, SLC38A2, SLC6A11, SLC7A14, SLC9A3, SMARCA4, SMOC1, SMYD3, SNX25, SNX9, SOBP, SOS2, SPACA3, SPATA16, SPATA3, SPECC1, SPIRE2, SPON1, SPSB4, ST3GAL1, STAP2, STAT1, STK17B, STPG1, STPG2, STYK1, SULT1C2, SULT1C4, SUPT6H, SUSD4, SYN2, SYNE1, SYNGR1, SYNJ1, SYT1, TAB1, TACC2, TACR3, TAF2, TBC1D14, TBC1D31, TBCE, TBCK, TCEANC2, TCERG1L, TCF7L1, TDRD3, TDRKH, TENM4, TFDP2, TGM2, TGM6, THAP11, THOC5, THRB, TIAM2, TK2, TLL1, TMCO4, TMEM132B, TMEM150C, TMEM185B, TMEM216, TMEM54, TMEM97, TMT1B, TNN, TNNI3K, TNRC6B, TRAK1, TRMT44, TSEN2, TSHB, TSPAN9, TTC28, TTC3, TTC7A, TTLL2, TUBGCP5, TXNDC12, TXNL4A, UBE2QL1, UBR1, UBXN4, UCP2, UMAD1, UNC5B, URB2, USP15, USP30, USP48, UST, UTP3, UTRN, UVRAG, VGLL2, VOPP1, VSTM4, VTI1A, VWC2, WDCP, WDFY2, WDR45B, WDR53, WDR7, WDR70, WFDC1, WSCD1, XKR4, XPNPEP1, XPR1, XXYLT1, XYLT1, YBEY, ZC3H13, ZDHHC14, ZFYVE1, ZMYM1, ZNF227, ZNF248, ZNF407, ZNF462, ZNF516, ZNF536, ZNF644, ZSWIM6

Column: 12864_2025_12133_MOESM10_ESM.xlsx-Supplementary_table_4_M-Unnamed_24
Genes (749): AATF, ABAT, ABCB10, ABCC1, ABCG5, ABCG8, ABHD6, ABLIM1, ACACA, ACO2, ACSM4, ACSS2, ACTR1A, ADAM12, ADAM2, ADAM23, ADAM32, ADAMTS17, ADAMTS6, ADAMTS9, ADAMTSL3, ADCK1, ADCY2, ADGB, ADGRL2, ADGRV1, ADH7, AFF3, AFG1L, AGK, AGPS, AIRIM, AKT3, ALDH8A1, ALOX5, ALPK2, AMN, ANAPC1, ANGPTL5, ANKMY2, ANKRD10, ANO1, ANO6, ANXA1, AOAH, AOX1, AP3B1, AP3S1, APBA1, APBB2, ARHGAP1, ARHGEF10, ARHGEF38, ARK2N, ARMC2, ARNT2, ASAP2, ASCC3, ASIC2, ATE1, ATG7, ATOH8, ATP10A, ATP10B, ATP2C2, ATP8A2, ATP9A, ATRNL1, B3GNT4, B4GALNT3, BAG6, BANK1, BCL11A, BCL7A, BCL7B, BCO1, BIN1, BNC2, BNIP1, BRINP3, BSND, BTBD16, C10orf120, C11orf42, C16orf78, C19orf84, C2CD3, C2orf69, C6orf118, C8orf74, C8orf89, CA10, CAB39, CACNA1B, CACNA2D1, CACNA2D3, CALCR, CAMK1G, CAMSAP2, CAMTA1, CAPN5, CARD11, CAV1, CAVIN2, CCDC122, CCDC142, CCDC149, CCDC15, CCDC28A, CCDC6, CCDC66, CCSER1, CCSER2, CCT2, CD6, CDADC1, CDH13, CDH20, CDH9, CDK13, CDK18, CDK6, CDKAL1, CDYL, CDYL2, CENPU, CEP112, CEP128, CEP170, CEP290, CEP295, CEP83, CFAP410, CHD5, CHMP4C, CHN1, CIMIP6, CLCN1, CLEC16A, CLIP2, CLIP4, CLN6, CLPB, CLRN3, CLSPN, CLUL1, CNBD1, CNBD2, CNGA3, CNGA4, CNIH3, CNTN5, CNTNAP4, COBL, COG5, COL10A1, COL17A1, COLGALT2, COMMD1, COPS7A, COTL1, COX10, CPB2, CPNE5, CPO, CRACDL, CRB1, CREB3L2, CREB5, CRPPA, CRY2, CSMD1, CSMD3, CTNNA3, CUBN, CYB5R5, CYFIP1, CYFIP2, DACH1, DCAF6, DCAF7, DCC, DCPH1, DDX19B, DENND11, DENND1A, DENND1B, DENND2A, DENND5B, DGKB, DHX32, DKK3, DKKL1, DLC1, DLG5, DLGAP2, DMRT1, DNAH1, DNAH14, DNAH9, DNMBP, DNTT, DOC2B, DOCK1, DOCK10, DOCK3, DOHH, DOK5, DPF3, DPP10, DPYSL2, DRC8, DTNA, DUSP22, DYNC2LI1, EBF2, EFL1, EHBP1, EHMT1, ELP4, EMCN, EML5, ENAH, ENDOV, ENOPH1, EPHA7, EPHB1, EPHB2, EPS15, EPS15L1, EPYC, ERAP2, ERC2, ERCC5, ESR1, ETNPPL, ETV6, EXOC2, EXOC3, EZR, F12, FAM107A, FAM135A, FAM13A, FAM184A, FAM20A, FAM219A, FANCC, FARSB, FBLN5, FBXL17, FBXL4, FBXW11, FBXW4, FER, FERMT1, FHIP1B, FIG4, FILIP1, FILIP1L, FKBP1B, FKBP7, FNBP1L, FNIP2, FNTB, FOXN3, FRMD3, FRMD5, FTCDNL1, FUBP3, FYN, GABBR2, GALNT1, GALNT13, GALNT5, GALNT9, GANC, GCC2, GCN1, GINM1, GLG1, GLI1, GMDS, GNAO1, GNG4, GOLGA3, GOLT1A, GPAT4, GPR156, GPR161, GPR176, GRAMD1A, GRAMD1C, GRB10, GRIA2, GRID2, GRIK4, GRK6, GRM1, GTPBP10, HADHB, HAO1, HBP1, HDDC3, HDGFL3, HEATR4, HECW1, HERPUD1, HOMER1, HOXC4, HSBP1, HSD17B3, HSPG2, HUNK, HYCC2, ICA1, ICOS, IER5, IFI6, IFNGR1, IFT122, IFT74, IGF1R, IGSF3, IL22RA2, IL5RA, ILKAP, INPP4A, INPP4B, INPP5D, IPMK, IQSEC3, ITFG1, ITGA9, ITGB3, ITGBL1, ITPR1, JAZF1, KANK1, KCNH1, KCNK1, KCNK12, KCNMA1, KCNN3, KDM1A, KDM4C, KIAA0319L, KIAA0513, KIAA0825, KIAA1217, KIF14, KIF17, KLHL2, KLHL20, KLHL36, KPNB1, L2HGDH, LAMA5, LAMP5, LASP1, LCT, LDLRAD4, LEMD2, LGR4, LGR5, LHX9, LIN54, LIN7A, LIPC, LMBR1, LONP2, LOXL2, LPAR3, LPP, LRP1B, LRP8, LRRC20, LRRC36, LRRC43, LRRC7, LRRC72, LRRCC1, LSG1, LTBP2, LUZP1, LYST, LZTFL1, MALRD1, MAMDC2, MAN1A1, MAP2K4, MAP2K5, MAP3K5, MAP3K9, MARCHF10, MARK2, MASP1, MBNL2, MCM6, MCM9, MCPH1, MCUR1, MDGA2, MEAK7, MED10, MED12L, MEGF11, MEI4, MGAT5, MGMT, MIMS1, MIPEP, MKLN1, MLF2, MLH1, MMS22L, MOCS1, MOSMO, MRPL42, MRPL48, MRPS25, MRTFB, MSI2, MTA3, MTMR14, MTRES1, MYH15, MYL10, MYLK, MYO10, MYO1D, MYO5B, MYOF, MYSM1, NAA16, NAXD, NBAS, NCAN, NCKAP5, NCOR1, NDE1, NDRG1, NEB, NEBL, NECAB2, NEK7, NFKB1, NME7, NOL4, NPLOC4, NR2C2, NRDC, NRG4, NRP1, NSG1, NT5DC1, NTF3, NTN1, NTRK3, NWD2, NXPE4, OBI1, ODAD4, ORC5, OSBPL8, OTOGL, OTOL1, OTUD7A, OXNAD1, OXTR, P2RX7, PABPC1L, PACS1, PAFAH1B1, PAFAH1B2, PAK5, PAPSS1, PARD3, PARD3B, PARVB, PCBP3, PCDH15, PCLO, PCNX1, PDE11A, PDE8B, PDLIM5, PDXDC1, PEBP4, PECR, PEF1, PER3, PES1, PGBD5, PGR, PHACTR1, PHLPP1, PIBF1, PIGF, PIGN, PIK3AP1, PKD1L2, PKD1L3, PKIA, PLCB4, PLCG2, PLD1, PLD5, PLEKHA3, PLEKHA7, PLEKHM3, PLLP, PLOD2, PLXDC1, PMS1, PNPLA7, POLQ, POLR1A, POLR3B, PON1, POPDC3, POU2F1, PPM1B, PPP1R13B, PPP2R2B, PPP2R2C, PPP3CA, PPP4R3A, PPP4R4, PRDM11, PRDM16, PRKCH, PRKRA, PRMT3, PSMC1, PSTPIP1, PTGER3, PTK2B, PTPRN2, PTPRQ, PUS10, PXYLP1, QKI, R3HCC1, R3HDM1, RAB26, RAB3B, RABGAP1L, RAG1, RAI14, RALGAPA2, RAPH1, RARS1, RASSF2, RBM45, RCN3, RELCH, RET, RFT1, RFX2, RFX4, RGS10, RGS6, RGS7BP, RHOT1, RIBC2, RIGI, RIMBP2, RMP64, RNF213, RPS6KA2, RRM1, RTRAF, RUNDC3B, RYR1, SAMM50, SAMTOR, SBF2, SCAF8, SCFD2, SCN11A, SDCCAG8, SEC14L1, SEC24B, SEC24C, SEC31A, SEL1L3, SEMA3A, SEMA3E, SEMA6B, SEPTIN2, SERPINA10, SERPINA6, SERPINB7, SERPINE2, SETBP1, SF3B6, SFXN5, SGSM3, SH2B1, SH3GL3, SH3RF1, SHANK2, SHBG, SHC4, SHISAL1, SHISAL2A, SHLD1, SIDT1, SIK3, SIL1, SIMC1, SIPA1L1, SKIC3, SLAMF9, SLC16A7, SLC17A1, SLC18A2, SLC1A7, SLC22A2, SLC22A23, SLC22A3, SLC24A2, SLC25A13, SLC25A37, SLC35F2, SLC35F3, SLC38A2, SLC6A11, SLC7A14, SLC9A3, SMARCA4, SMOC1, SMYD3, SNX25, SNX9, SOBP, SOS2, SPATA16, SPATA3, SPECC1, SPIRE2, SPON1, SPSB4, ST3GAL1, STAP2, STAT1, STK17B, STPG1, STPG2, STYK1, SULT1C2, SULT1C4, SUPT6H, SUSD4, SYN2, SYNE1, SYNGR1, SYNJ1, SYT1, TAB1, TACC2, TACR3, TAF2, TBC1D14, TBC1D31, TBCE, TBCK, TCEANC2, TCERG1L, TCF7L1, TDRD3, TDRKH, TENM4, TFDP2, TGM2, TGM6, THAP11, THOC5, THRB, TIAM2, TK2, TLL1, TMCO4, TMEM132B, TMEM150C, TMEM185B, TMEM216, TMEM54, TMEM97, TMT1B, TNN, TNNI3K, TNRC6B, TRAK1, TRMT44, TSEN2, TSPAN9, TTC28, TTC3, TTC7A, TTLL2, TUBGCP5, TXNDC12, TXNL4A, UBE2QL1, UBR1, UBXN4, UMAD1, UNC5B, URB2, USP15, USP30, USP48, UST, UTP3, UTRN, UVRAG, VGLL2, VOPP1, VSTM4, VTI1A, VWC2, WDCP, WDFY2, WDR45B, WDR53, WDR7, WDR70, WFDC1, WSCD1, XKR4, XPNPEP1, XPR1, XXYLT1, XYLT1, YBEY, ZC3H13, ZDHHC14, ZFYVE1, ZMYM1, ZNF227, ZNF248, ZNF407, ZNF462, ZNF516, ZNF536, ZNF644, ZSWIM6

Column: 12864_2025_12133_MOESM11_ESM.xlsx-Table_S6_A-Unnamed_5; 12864_2025_12133_MOESM11_ESM.xlsx-Table_S6_B-Supplementary_table_6_B_Significative_SNPs_for_each_annotated_gene_from_cross_population_analysis_of_feral_goats_vs_domestic_goats
Genes (71): AADACL3, ADGRV1, AFG2A, AFP, AKAP13, AP4B1, APBA2, ASB15, ATP7B, AXIN1, BCL2L15, CACNA1I, CALD1, CAPZA2, CENPB, CENPF, CEP152, CIMIP3, CPED1, CTTNBP2, DCC, DLG2, DNAH2, DSE, EHBP1, EHD4, EVC, F5, FGF18, GPATCH11, HDAC11, HS1BP3, HSPBAP1, IFT140, IGSF3, JPT2, KIAA1549L, LPXN, LRIG2, MAF, MKLN1, MRC1, NEUROD2, NOP58, NPAS2, NPC1L1, OR6A2, OSBPL10, PANK2, PBX4, PCNX2, PFKP, PIP5K1B, PKP4, POLK, RAD18, RBM38, RPS6KC1, SATB1, SLAIN2, SLC17A1, STIM1, TBCK, TMEM131, TMEM236, TNKS, TTLL6, UHRF2, USP39, VWA8, WRN

Column: 12864_2025_12133_MOESM12_ESM.xlsx-Table_S7_A-Unnamed_5; 12864_2025_12133_MOESM12_ESM.xlsx-Table_S7_B-Supplementary_table_7_B_Significative_SNPs_for_each_annotated_gene_from_cross_population_analysis_of_feral_goats_vs_wild_goats
Genes (21): ANKRD29, ARAP2, CACNA1E, CADM2, COMMD1, DEPDC1B, DNAJC15, DSG2, FARP1, FH, GRAMD1B, HECW1, INPP4B, IYD, OR5M3, SMOC2, STK10, TF, TRIM59, WDR64, ZNF175

Column: 12864_2025_12133_MOESM13_ESM.xlsx-Table_S8_A-Unnamed_5
Genes (7): ABHD6, ADCY2, CLPB, EPHA4, GBP5, KIAA1217, STIM1

Column: 12864_2025_12133_MOESM15_ESM.xlsx-Table_S10_A-Unnamed_5
Genes (17): ATP2B2, CLASP1, COL12A1, DTNA, GGCX, MARCHF11, MARK2, MYRIP, PER3, PLCZ1, ROR1, SH2D4A, SPRTN, STON2, TAAR2, TXNL1, UBL3
